Paper: PMC6466812
Gene lists read by software from the paper's tables and supplementary files (Rummagene). Names were converted to human gene symbols, whatever the organism studied; row order is not kept.

Column: 12920_2019_501_MOESM2_ESM.docx-0-Gene
Caption: experiment, primers were all predesigned and used according to manufacturer’s instructions (Qiagen) (Additional file **2**)  Table S2. Aberrantly methylated and differentially expressed genes. A list of probes aberrantly methylated belonging to differentially expressed genes in each cluster when compared to normal tissue samples. (DOCX 15 kb)
Genes (9): GAPDH, GNAO1, GRIA4, CEP55, ACTB, RPL13A, FOXD3, KCNA5, FOXF2

Column: 12920_2019_501_MOESM6_ESM.xlsx-Sheet1-Unnamed_0
Caption: analysis revealed that the expression of gene BMP4 had already been studied (Additional file **6**)  Table S6. Literature mining analysis for differentially expressed genes from our study. (XLSX 10 kb)
Genes (24): CHRM2, BMP2, BMP4, CTNND2, AGTR1, CHRNB4, CHRNA3, FOXF2, CR1, CNTN1, ELAVL4, NR3C1, GNAO1, NR5A2, EPHA5, CD1D, ADRB3, GDNF, ADRA1A, GDF1, GALR1, DES, DOCK2, CSF2

Column: 12920_2019_501_MOESM1_ESM.docx-0-Gene
Caption: After DNA extraction, **1**  Table S1. Primers used for quantitative PCR experiment. (DOCX 15 kb)
Genes (6): GRIA4, CEP55, FOXF2, FOXD3, KCNA5, GNAO1

Column: 12920_2019_501_MOESM3_ESM.xlsx-Table_1-Unnamed_0
Caption: were differentially expressed in each cluster when compared to normal tissue samples (Additional file **3**)  Table S3. Aberrantly methylated and differentially expressed genes. A list of probes aberrantly methylated belonging to differentially expressed genes in each cluster when compared to normal tissue samples. (TIF 15 kb)
Genes (197): ADAMTS12, TMEM130, ARPP21, GPR27, FMN2, NOS1, TNS4, SORCS3, DOCK2, CLIP4, PTPRZ1, CHRNA6, ELAVL4, SULF1, KIRREL3, STK31, PDE1C, PRRT1, SPMIP8, ZIK1, EPHA5, GRID2, LUZP2, PRDM6, CNTN1, KCNIP1, KRT16, LIFR, NBEA, HTR1E, SLC18A2, GYPC, UNC5D, CNTFR, BEND4, CORO6, DES, S100P, TGFBI, NPAS3, CBLN2, CEP55, NRG1, CPEB1, CCNA1, EPB41L3, PTX3, NR5A2, QTGAL, SHH, CHL1, IRF4, ADHFE1, SNTG2, MAL, SLC16A12, CR1, VWC2, NXPH2, GRIN2A, ATP6V1E2, PMEPA1, GDF1, KLHL1, SLC27A6, IGFL2, GDNF, CALN1, RALYL, ECRG4, DMRTA1, ST8SIA1, LY6G6C, EML1, PPP1R16B, GRIA2, C14orf39, SEMA6D, ADRA1A, LRRC3B, HAPLN4, SYN2, SALL2, PKNOX2, AKAP12, CLDN5, CPA4, TLL1, ADAM12, STOX2, HPSE2, PDZRN4, PCDH10, NR3C1, ITGA8, PHOX2A, SLC35F1, INHBA, ADAMTS8, CLDN16, NEFL, IKZF1, UNC80, LRAT, LRRC7, CHRNB4, KCNA5, CHAT, ANKRD13B, VSTM2A, NPY, MEGF10, PPP2R2B, EIF4E3, NOX4, LTBP4, JAM2, RNF150, NTNG1, TAFA2, SLC5A7, PRICKLE2, RCSD1, GALR1, EPHA6, FOXF2, AMOTL1, CALY, LONRF2, PNPLA3, LRFN5, GALNT17, SLC18A3, ADRB3, HBE1, BEST3, SSTR2, CHRM2, CTNND2, SYT9, GPR88, NCAM1, FAM163A, IGF2BP3, ANKS1B, MAB21L1, BAALC, GUCY1A2, TRHDE, ESM1, WDR17, RYR3, SNAP91, ABTB3, PAX5, CHRNA3, ELMOD1, NTN1, PTPRR, DAAM2, CD1D, CADM2, KCNA1, INA, CPXM2, GNAO1, BMP4, MORN3, KCNB1, ARHGAP20, PRKCB, NLGN1, TENT5C, TMEM108, NPY2R, SLC8A1, SLIT2, TRPM8, SPEG, TM6SF2, BMP2, UCHL1, GRIA4, FOXI2, CSF2, NRG3, KY, ANO5, ITGBL1, CNTN4, TLX2, LMO3, HAND2, VAT1L, ZNF536, AGTR1, FOXD3
